Paper: PMC8966779
Source: Rummagene, which extracts columns of genes from supplementary tables. Genes are given as human symbols even where the study used another organism, and not in the table's order.

Column: DataSheet_2.xlsx-Suppl_Table_5_Lung_pathology-Unnamed_2
Caption: Click here for additional data file
Genes (5): AKT1S1, NR3C2, THPO, AR, UCN2
